Gene lists read by software from the paper's tables and supplementary files (Rummagene). Names were converted to human gene symbols, whatever the organism studied; row order is not kept.

Genes (7): IL1B, IL2, TJP1, IL4, TLR4, IL6, IL10
Column: ECAM2021-9721353.nxml--Gene

Paper: PMC7920704
